Gene lists read by software from the paper's tables and supplementary files (Rummagene). Names were converted to human gene symbols, whatever the organism studied; row order is not kept.

Genes (138): TMEM239, HMOX1, TEP1, PCYT1A, NKX2-6, HHLA2, LBR, BNC2, CD80, CRABP1, ADA2, HCN4, FNIP1, TRIM49B, PITX2, COL6A6, HIF1A, PARS2, USP45, ENG, MKI67, AOC1, ANKRD6, HMMR, TBCE, DHX38, TBX3, PDPN, LRRC36, CSPG4, FUCA1, SOX17, NEDD4L, NRP1, LRRC70, GABRP, SYNGR2, FGFR2, SEMA5B, PCDHA7, VEGFA, SMAD1, SHOX2, TBX20, GIT1, MYL7, ANGPT2, LYVE1, AQP5, EPHB4, HAND2, CTBS, SNTG2, ISL1, NOS3, GATA4, FGF8, CDK15, CD34, CEP250, ABCA10, EGR1, FOXF1, CYSLTR2, FGF2, EMCN, FLT1, DIDO1, WDR54, SLC22A12, FAS, PDGFRA, PLXNA2, NKX2-5, BMPR2, ERN2, NUS1, HOXA3, RBP5, OR2T2, HLTF, SMG1, FGF10, KIF23, SOX10, PARP4, NOS2, ACVRL1, PDE4D, IFFO1, ANKRD1, MTR, KDR, CDH17, POLR3GL, PTX3, KCTD3, SEMA3D, MERTK, CFC1, ZIC3, TMEM260, FASTKD1, CD8A, TAS2R39, SLC1A3, CORIN, GJA1, ATF7IP2, TDRD12, TWIST2, PTK2B, ACTA2, HGF, DNAI3, ATM, OAZ3, ACBD4, MELK, SGCD, OR5L2, WNK4, PRSS16, TNNT2, SELP, SMAD9, MEGF8, CLCNKB, CD1E, IL22RA2, WWTR1, ANGPT1, SEMA3C, RAC3, SLC35C1, B2M, PDE3A, NODAL
Column: Table_1.XLSX-Sheet1-List_1
Caption: lists: (1) genes related to cardiac and vascular development; (2) genes related to PDA (**Supplementary Table S1**)  Click here for additional data file

Genes (82): FBN1, KCNA2, ACTA2, COL3A1, EPAS1, GJB2, TGFBR2, TRAF1, SMAD3, MTHFR, NRG1, JAG1, GATA4, SEMA3E, EDN1, TRAF7, ECHS1, ZEB2, MYH7, RBP4, EYA4, FLNA, TBX5, F13A1, CACNA1G, GATA6, NOS2, BMP10, PTGER4, BCOR, UBR1, TGFBR1, KMT2D, CDK10, PTGIS, CITED2, STAT1, TLL1, NSD1, EP300, ISL1, MEF2C, SLCO2A1, MATR3, DHCR7, TFAP2B, IL1B, HAND2, LRP4, KCNJ8, MYH11, NOS3, STRA6, G6PC3, NAA15, TRAF6, IGF1, MYBPC3, CHD7, AGTR1, TBX1, CYP2C9, ABCA4, SOD3, PGPEP1L, MBL2, CREBBP, SALL1, IGF1R, HPGD, NKX2-5, PTEN, VEGFA, PTPN11, BMP4, TPM1, ABCC9, BMPR2, ACAD9, ACTC1, ZIC3, FLT1
Column: Table_1.XLSX-Sheet1-List_2
Caption: lists: (1) genes related to cardiac and vascular development; (2) genes related to PDA (**Supplementary Table S1**)  Click here for additional data file

Genes (20): WDR5, OR5L2, PPP1R13L, MYC, POLR1G, TJP1, ARC, MYBPC2, TRIB1, ERCC2, VAV2, CHRNA4, MAP3K1, ERCC1, FOSB, RXRA, PLXNA1, KCNQ2, SLC35C1, PSG3
Column: fgene-11-600787.nxml--Gene
Caption: containing 10 pathogenic genes (MAP3K1, MYC, VAV2, WDR5, RXRA, APLNR, TJP1, ERCC2, FOSB, CHRNA4) (**Table 3**)  Copy number variant (CNV) in patients with PDA and identification of candidate genesMAP3K1MYCVAV2,WDR5,RXRAAPLNRTJP1ERCC2,FOSBCHRNA4

Genes (5): MAP3K1, APLNR, TJP1, MYC, CHRNA4
Column: fgene-11-600787.nxml--Genes

Paper: PMC7689032
